Paper: PMC5409526
Source: Rummagene, which extracts columns of genes from supplementary tables. Genes are given as human symbols even where the study used another organism, and not in the table's order.

Column: wellcomeopenres-1-10849.nxml--Gene
Caption: of eight other genes: TP53, SDHB, MLH1, MSH2, NSD1, EZH2, WT1 and FH ( **Table 1**)  Exon CNVs in the evaluation set.A total of 31 known exon CNVs in the evaluation set that were previously identified by multiplex ligation-dependent probe amplification. CNV, copy number variantBRCA1BRCA2EZH2FHMLH1MSH2NSD1SDHBTP53WT1
Genes (10): TP53 FH EZH2 MLH1 WT1 BRCA1 MSH2 NSD1 BRCA2 SDHB
